Paper: PMC13604129
Source: Rummagene, which extracts columns of genes from supplementary tables. Genes are given as human symbols even where the study used another organism, and not in the table's order.

Column: v1.xml-Table_1-FGF_Subfamily
Genes (6): FGF4, FGF11, FGF9, FGF8, FGF1, FGF7
